Paper: PMC9358839
Source: Rummagene, which extracts columns of genes from supplementary tables. Genes are given as human symbols even where the study used another organism, and not in the table's order.

Column: 12859_2022_4869_MOESM3_ESM.xlsx-1558m6A-related_lncRNA-m6A
Caption: the open access data. The data analysis was also included into the Additional file **3**  Additional file 3. The data analysis
Genes (13): RBM15 YTHDF3 YTHDC2 METTL3 HNRNPC FMR1 ZC3H13 IGF2BP3 METTL14 VIRMA HNRNPA2B1 YTHDC1 LRPPRC

Column: 12859_2022_4869_MOESM1_ESM.docx-0-Official_Symbol
Caption: features were acquired from the Genomic Data Commons Data Portal (https://portal.gdc.cancer.gov). A total of 5**1**  Additional file 1. The official full name of 23 m6A regulators
Genes (23): METTL3 YTHDC1 ALKBH5 YTHDF3 HNRNPA2B1 ZC3H13 RBMX RBM15 YTHDF2 LRPPRC FMR1 VIRMA WTAP METTL14 IGF2BP2 RBM15B IGF2BP3 IGF2BP1 YTHDC2 HNRNPC FTO METTL16 YTHDF1
